Paper: PMC7545354
Gene lists read by software from the paper's tables and supplementary files (Rummagene). Names were converted to human gene symbols, whatever the organism studied; row order is not kept.

Column: Table_3.xlsx-Spot736-Unnamed_1
Caption: JUP was identified in all analyzed spots with at least 7 unique peptides (see **Table S3**)  Click here for additional data file
Genes (22): CWC25, H4C1, JUP, KRT10, KRT2, KRT9, PIP, SERPINA4, SERPINC1, KRT1, KRT5, KRT78, HRNR, KRT14, CD14, DSG1, CTNNB1, KRT16, KRT17, KRT6A, TGM3, KRT77

Column: Table_3.xlsx-Spot1252-Unnamed_1
Caption: JUP was identified in all analyzed spots with at least 7 unique peptides (see **Table S3**)  Click here for additional data file
Genes (25): CWC25, CDSN, TGM1, KRT17, KRT1, HRNR, KRT14, SBSN, KRT6A, PIP, KRT78, TGM3, KRT16, KRT2, DSG1, KRT5, KRT9, FLG2, JUP, CASP14, DSP, GGCT, KRT10, KRT77, CTSD

Column: Table_3.xlsx-Spot1295-Unnamed_1
Caption: JUP was identified in all analyzed spots with at least 7 unique peptides (see **Table S3**)  Click here for additional data file
Genes (19): LYZ, KRT14, KRT5, FLG2, KRT16, KRT1, KRT9, CDSN, KRT10, KRT77, PIP, GGCT, JUP, KRT2, TGM3, ENPEP, DSG1, KRT6B, KRT17

Column: Table_3.xlsx-Spot1507-Unnamed_1
Caption: JUP was identified in all analyzed spots with at least 7 unique peptides (see **Table S3**)  Click here for additional data file
Genes (25): KRT16, HSPB1, KRT1, TGM3, KRT13, KRT9, S100A9, KRT5, FLG2, CA1, ENPEP, MBL2, DSG1, KRT17, KRT6B, KRT77, KRT10, HBB, ANXA1, KRT2, GSDMA, KRT14, KRT4, LYZ, JUP

Column: Table_3.xlsx-Spot1930-Unnamed_1
Caption: JUP was identified in all analyzed spots with at least 7 unique peptides (see **Table S3**)  Click here for additional data file
Genes (23): GPR179, CTNNB1, CSTA, DSG1, KRT5, JUP, PIP, KRT10, KRT6A, KRT17, CASP14, KRT9, TGM3, DNAH3, KRT4, KRT1, KRT77, KRT2, TAGLN, KRT16, KRT14, KRT6B, KRT3
